Paper: PMC6269573
Source: Rummagene, which extracts columns of genes from supplementary tables. Genes are given as human symbols even where the study used another organism, and not in the table's order.

Column: ijpr-17-1191.nxml--Unnamed_0
Caption: array 21 × 150 × 5, composed of 21 solutions, with different cefixime concentrations (**Table 1**)  Concentration data of the calibration and prediction set of cefixime for PARAFAC and PLS models (µg mL−1)C1C2C3C4C5C6C7
Genes (6): C2 C3 C4A C5 C6 C7
